Paper: PMC8366465
Gene lists read by software from the paper's tables and supplementary files (Rummagene). Names were converted to human gene symbols, whatever the organism studied; row order is not kept.

Column: v1.xml-Table_3-Gene
Genes (11): BCL9 DAPK3 FBN2 HUWE1 KMT5B PITX2 PTCH1 RAB10 SMAD2 USP34 WDR5
